Paper: PMC6993467
Gene lists read by software from the paper's tables and supplementary files (Rummagene). Names were converted to human gene symbols, whatever the organism studied; row order is not kept.

Column: 12920_2020_666_MOESM2_ESM.xlsx-Table_S1-Ensembl_ID
Caption: of reads (Table 1). We identified genes which are differentially expressed with an absolute log**2**  Additional file 2: Table S1. Cases vs Controls DEGs. Table S2. Cases vs Controls - Immune response gene enrichment. Table S3. Cases vs CSF DEGs. Table S4. Cases vs CSF - Gene functional annotation. Table S5. DEGs in the blood and CSF during active infection
Genes (401): EPS8 LRRN1 RXFP2 SLC6A8 ATP9A NELL2 TLR5 CD2 WNT10A A2M MSRB3 SLC22A1 CD68 MGAM2 PADI2 CC2D2A ANKRD22 F5 ITGA7 ESPL1 LAMC1 GLYATL1B H2AC11 LYPD2 TESPA1 IL7R LTBP1 H2BC14 ZNF883 CYP19A1 ADCY3 HJURP SLC4A4 ANKRD36C SYTL4 E2F7 MGAM ABLIM3 ARHGAP6 TGFBR3 POTEE JAG1 THBS1 ADAMTS2 H4C8 CD8B SPEF2 KIF1B CLEC5A ALOX12 ZNF483 CMTM5 EIF4A2 C1QA IL1R2 DGKI RD3L H3C7 GPR150 ELOVL7 MAOB PPP1R35 ANKRD34B ALOX15 PTGS1 TSPAN9 EXPH5 C3AR1 PDE3A PROS1 AK5 NFAM1 FSTL1 MT1H TSPO2 H2AC4 SLC37A3 TNFAIP6 BHLHE41 TMEM144 SH3PXD2B TMEM150C NR3C2 PTGFRN H4C1 ACSM3 H2BC5 HROB IGFBP3 TIPE3 ABCB1 CD40LG PSMC3IP PADI4 POU2AF1 FBXO39 RBPJ CLEC4D APRT MYL9 ITGA9 ACOXL BMAL2 BMX CLYBL C11orf42 H2AC14 PIK3R1 GOLGA8A SDK1 PLSCR1 KREMEN1 H2BC8 BEX3 GBGT1 SPC24 LRRN3 KLRB1 ZFP57 IL21 CA1 PPP4R4 ARG1 GTSE1 NPRL3 RHOBTB1 ENPP3 SLC8A3 OPLAH DSC2 PRKG1 ZDHHC1 H2BC6 PLXDC2 H2AC21 TMT1B COL19A1 ZNF32 PSTPIP2 CLEC4E SLC1A3 CTSF H3C1 CLC NUPR1 RANBP1 EOMES PYHIN1 STAT4 SH3BGRL2 OR52W1 ZNF208 HMGB3 DEPDC1B MMP1 TRPM2 AKAP6 CD83 DTHD1 PKHD1L1 MYBL1 TAMALIN HLA-DRB5 CRISPLD2 STXBP5L CCR3 PCYT1B CACNA1E ITGB8 ACCSL GRAMD1C TAFA1 S100A8 GUCY2C ITGB5 FCAR LMNB1 PI3 DAAM2 LMTK2 PCSK6 C4BPA SOX5 S100A9 H2AC16 UGT2B11 ZFYVE9 C1QB EPB41L5 FBN2 BCL6 SPTB ENPP5 TIMM9 NAP1L3 SHOC1 OR2B2 RNF13 EFCAB13 TRIP13 H1-0 IL1R1 ELOVL4 PLCB1 NRG1 PRKCQ AQP1 MORC4 EGF TPST1 GPR25 NRCAM CIT PRKAR2B H2AC17 H2BC13 MILR1 TDRD1 HORMAD1 MSRB2 UGT2B28 STON2 ISY1 DOCK1 H2AC13 LCK MMRN1 CTDSPL ALPK3 ZNF502 NRN1 CUL1 PRUNE2 WASF3 CLEC2D VPREB3 UGCG SERINC2 OXTR SH2D1B ZNF80 SLC2A3 POLQ SLC12A3 CRIP1 DMC1 TIGIT PTPN4 H4C13 RGS1 H4C9 PTGDR2 S100A12 GRB10 ABCA13 CREB5 GRAMD1B H2BC7 OLAH H2BC4 CD274 CLIC3 H3C8 KLRC1 HES4 CDC6 PTGFR DYSF MEGF9 H2BC17 MYADML2 VNN1 BATF2 TFPI ZNF540 ANXA3 MMP9 PLOD2 H2BC11 CENPW TMT1A CCIN JAK2 KCNJ15 COLGALT2 SYTL5 TMEM185B EDIL3 LRRC4 GPER1 PLAAT5 SPINK2 LIPM TBC1D4 DUSP2 SLC7A1 ADAM23 ITGA2B TDRD9 P2RY10 ACVRL1 NAIP PLEKHA1 NEXMIF INSC HP CEP126 GPR84 CA4 NR1D2 MMP8 SLC38A5 CYSLTR2 PRSS23 FCER1A KCNE1 PRRG4 TMEM204 TSPAN16 GCNT4 MATK H4C2 NAP1L2 CLSPN KLF12 LINGO4 CD96 TSHZ3 AIM2 PTPRK H2BC10 VSIG1 SAMD12 IRAK3 S100B TRMT9B CA2 DHRS9 SERPING1 FOLR3 H2AC15 AKR1C3 H2BC9 CD177 DLC1 CLTCL1 CTTN H4C4 NCR3 GZMM PARP9 CEACAM1 SLC4A1 PF4 SLC26A8 MARCO UHRF1 FCGR1A PFKFB2 MTF1 VIL1 NUDT10 PDE2A FCRL5 C1QC CR1 H3C10 SLC36A1 TREML1 SPARC B4GALT5 KLHL4 GINS1 CLU CETP STX11 FZD5 H2BC3 CD163 CACNA2D3 MID2 HK3 DNAH8 SIAE TNF KLRC4 SLC12A8 H2AC7 SIGLEC8 PTPRM ORC6 FAM151B SLCO4A1 ETV7 CLRN1 KCNH8 MPIG6B EPDR1 LY6G6D APBB1 DCANP1

Column: 12920_2020_666_MOESM2_ESM.xlsx-Table_S1-Gene_Name
Genes (402): GZMM TNFAIP6 POTEE RBPJ CEACAM1 PSTPIP2 SLC6A8 COL19A1 LMTK2 IL1R1 PPP4R4 LAMC1 KLRC4 PRKCQ PTGFRN H4C4 IL1R2 PADI2 CRIP1 MT1H SLC12A3 TDRD9 CC2D2A GUCY2C ZFP57 NAIP ITGA9 CLYBL FCAR H2AC16 VSIG1 NRN1 TSPAN16 EPDR1 H2AC15 RHOBTB1 H2BC9 H2BC11 VNN1 PRKG1 FCER1A CD68 NEXMIF ANKRD34B SLC36A1 BMAL2 ABCA13 SLC38A5 ALOX15 H3C7 LYPD2 MTF1 ARHGAP6 ACCSL LRRN1 ZDHHC1 SLC4A1 CD8B STX11 LCK PRKAR2B OXTR HLA-DRB5 CLEC2D GPR150 F5 SIGLEC8 FBN2 OPLAH TREML1 MMP9 PRUNE2 VPREB3 PDE3A P2RY10 PTPRM GTSE1 CTTN ALPK3 PCSK6 NUDT10 FCRL5 SLC2A3 MYADML2 EDIL3 C1QB CCIN STON2 SLC12A8 S100A8 H4C2 TGFBR3 DGKI CMTM5 PLAAT5 RGS1 CLEC4E ENPP3 S100B LRRC4 TIPE3 FZD5 CENPW CCR3 CDC6 AKAP6 MSRB3 UGCG H2AC13 BHLHE41 KCNH8 MGAM WNT10A CLEC4D SLC4A4 E2F7 TAFA1 H4C8 CD177 TMEM204 PARP9 OLAH SH3BGRL2 CYP19A1 CYSLTR2 H4C9 EXPH5 H2AC21 C3AR1 TBC1D4 CEP126 DLC1 CLSPN PSMC3IP DOCK1 CTDSPL HMGB3 MMP8 POU2AF1 SLC22A1 CLRN1 FOLR3 BMX BEX3 H2AC11 NRG1 ATP9A EIF4A2 MAOB ENPP5 SOD2 RANBP1 H2BC3 DMC1 SPC24 POLQ LMNB1 SIAE ACVRL1 NR3C2 EGF UGT2B28 CREB5 CETP STXBP5L APRT H3C10 A2M MATK GINS1 ITGA2B TDRD1 OR52W1 H2BC5 JAG1 PTPN4 UGT2B11 HROB DHRS9 LY6G6D MYL9 EOMES TRMT9B GRB10 PTGFR PADI4 LRRN3 EFCAB13 ZNF502 H2BC14 C1QA CA2 THBS1 SERPING1 CA1 CD274 KIF1B EPB41L5 CACNA1E CD83 BATF2 NELL2 ELOVL4 ARHGAP11B ACOXL ELOVL7 RNF13 PLSCR1 SLC26A8 PLCB1 ADAMTS2 TPST1 TESPA1 DCANP1 SPARC NCR3 NRCAM CLIC3 NAP1L2 MYBL1 PRRG4 NR1D2 CR1 ACSM3 PI3 CUL1 RD3L TSHZ3 TMEM144 CACNA2D3 ALOX12 INSC STAT4 PLXDC2 SH2D1B SYTL4 IGFBP3 KCNE1 AKR1C3 DTHD1 SAMD12 MID2 NPRL3 CLU KLHL4 H3C1 SLC37A3 PLEKHA1 CA4 DSC2 H2AC14 CD163 H3C2 NFAM1 H2BC13 GPR25 GRAMD1C KCNJ15 CLTCL1 ABCB1 LINGO4 CLEC5A TFPI SH3PXD2B UHRF1 ITGA7 CD2 PPP1R35 TIGIT ADAM23 ZNF32 IRAK3 H4C13 PLOD2 JAK2 HORMAD1 H4C1 H2AC7 PRSS23 ABLIM3 AIM2 VIL1 ANXA3 PTPRK ESPL1 LIPM RRM2 TSPO2 GCNT4 SYTL5 NUPR1 KLF12 TSPAN9 MORC4 SLC1A3 MGAM2 PYHIN1 OR2B2 PKHD1L1 C1QC H2AC4 AK5 HJURP FSTL1 SLC8A3 FBXO39 LOC102724971 H1-0 APBB1 GBGT1 GRAMD1B FCGR1A SDK1 CD40LG DYSF C4BPA ANKRD36C ZNF80 ZNF208 PCYT1B ZNF483 GPR84 TNF HES4 C11orf42 CTSF MPIG6B RXFP2 TRIP13 HP PTGDR2 H2BC17 S100A9 SPTB TMT1B KLRC1 EPS8 CRISPLD2 ZNF540 MMRN1 CLC PROS1 MARCO ARG1 SLCO4A1 SPEF2 DUSP2 PIK3R1 MMP1 CD96 TAMALIN ETV7 ORC6 IL21 SHOC1 PF4 SOX5 ITGB8 ZFYVE9 IL7R ITGB5 H3C3 BCL6 FAM151B ISY1 TMEM150C COLGALT2 H2AC17 KLRB1 SLC7A1 DAAM2 S100A12 PTGS1 TLR5 H3C8 ANKRD22 PDE2A TIMM9 AQP1 SPINK2 WASF3 B4GALT5 MILR1 MSRB2 NAP1L3 SERINC2 MEGF9 TMT1A GPER1 LTBP1 GLYATL1B ZNF883 HK3 DNAH8 ADCY3 PFKFB2 KREMEN1 TRPM2 DEPDC1B GOLGA8A TMEM185B CIT

Column: 12920_2020_666_MOESM2_ESM.xlsx-Table_S2-GO_0001775_cell_activation
Genes (50): S100A12 PRKG1 LYPD2 NFAM1 SH2D1B CD274 FCER1A F5 CD8B KLRB1 CLU VNN1 STX11 CD83 RBPJ CD2 BMX LCK CD40LG BATF2 CLEC4D CEACAM1 CLEC4E ANXA3 PF4 CLC ALOX12 TESPA1 PLSCR1 TIGIT PIK3R1 ACVRL1 TREML1 HLA-DRB5 PLCB1 RPS6 MILR1 FZD5 ITGA2B PRKCQ IL7R IL21 DGKI THBS1 MYL9 JAK2 TNF EOMES BCL6 SLC4A1

Column: 12920_2020_666_MOESM2_ESM.xlsx-Table_S2-GO_0043207_response_to_external_biotic_stimulus
Genes (38): BATF2 S100A8 FZD5 JAK2 NAIP HLA-DRB5 SLC1A3 H3C7 SPARC H3C3 CLEC4D PTGFR H3C10 PLSCR1 H3C1 CLEC4E S100A9 BCL2L1 HP IRAK3 TNF CLU LCK S100A12 VIL1 ANXA3 H2BC11 FCGR1A ARG1 CD8B AIM2 H3C2 H3C8 MAOB PROS1 PF4 TLR5 RBPJ

Column: 12920_2020_666_MOESM2_ESM.xlsx-Table_S2-GO_0002684_positive_regulation_of_immune_system_process
Genes (52): TNF PIK3R1 TLR5 CUL1 IL21 PDGFD CEACAM1 PRKCQ THBS1 VNN1 CD83 IL1R1 CA2 C3AR1 CD274 CLU PROS1 SLC4A1 LCK DOCK1 FCRL5 FCGR1A CLEC4D MARCO PLEKHA1 TESPA1 BCL6 C4BPA JAG1 CD40LG ITGA2B SERPING1 FZD5 SH2D1B CLEC4E PLSCR1 IRAK3 IL7R AIM2 FCER1A NCR3 PF4 NFAM1 HLA-DRB5 ABCB1 C1QA MMP9 C1QC C1QB CR1 KLRB1 CD2

Column: 12920_2020_666_MOESM2_ESM.xlsx-Table_S2-GO_1901533_negative_regulation_of_hematopoietic_progenitor_cell_differentiation
Genes (7): H4C1 H4C13 H4C9 H4C4 H4C2 PF4 H4C8

Column: 12920_2020_666_MOESM2_ESM.xlsx-Table_S2-GO_0009607_response_to_biotic_stimulus
Genes (40): FCGR1A H3C10 NAIP ARG1 PLSCR1 IRAK3 VIL1 CLEC4E HLA-DRB5 H3C2 JAK2 TLR5 FZD5 HP H2BC11 AIM2 MAOB H3C3 CLU S100A12 S100A9 CD40LG LCK H3C1 CD8B NCR3 RBPJ ANXA3 SPARC BCL2L1 TNF PTGFR S100A8 BATF2 PROS1 CLEC4D SLC1A3 H3C8 PF4 H3C7

Column: 12920_2020_666_MOESM2_ESM.xlsx-Table_S2-GO_0002253_activation_of_immune_response
Genes (29): PLEKHA1 PRKCQ C3AR1 DOCK1 CLEC4D NFAM1 CLEC4E FCGR1A C1QA TNF TLR5 IRAK3 CEACAM1 PLSCR1 PROS1 CLU AIM2 C1QC C4BPA PIK3R1 SERPING1 LCK HLA-DRB5 MARCO FCRL5 TESPA1 C1QB CR1 CUL1

Column: 12920_2020_666_MOESM2_ESM.xlsx-Table_S2-GO_0002706_regulation_of_lymphocyte_mediated_immunity
Genes (14): FCGR1A TNF CEACAM1 KLRB1 BCL6 SH2D1B C4BPA FZD5 FCER1A IL21 IL7R NCR3 CR1 CLC

Column: 12920_2020_666_MOESM2_ESM.xlsx-Table_S2-GO_0006959_humoral_immune_response
Genes (15): C4BPA C1QA C1QC C1QB CD83 HLA-DRB5 SERPING1 C3AR1 H2BC11 CLU TNF PROS1 POU2AF1 RBPJ CR1

Column: 12920_2020_666_MOESM2_ESM.xlsx-Table_S2-GO_0016064_immunoglobulin_mediated_immune_response; 12920_2020_666_MOESM2_ESM.xlsx-Table_S2-GO_0019724_B_cell_mediated_immunity
Genes (13): BCL6 TNF SERPING1 HLA-DRB5 C1QB C1QC C1QA C4BPA FCGR1A CLU CD40LG FCER1A CR1

Column: 12920_2020_666_MOESM2_ESM.xlsx-Table_S2-GO_0002520_immune_system_development
Genes (48): CEACAM1 EOMES H4C1 LCK CA2 H4C9 SPEF2 H4C13 FZD5 CLEC4E IL21 SLC8A3 JAG1 CD83 CD2 IL7R H4C2 TESPA1 VNN1 H4C8 IRAK3 CLEC4D DOCK1 TNF RBPJ C1QC STON2 MMP9 PLSCR1 TGFBR3 C3AR1 CLEC5A BMX BATF2 PDE2A PF4 NFAM1 SPTB CD40LG SOD2 RPS6 PLCB1 JAK2 PIK3R1 CLC POLQ BCL6 H4C4

Column: 12920_2020_666_MOESM2_ESM.xlsx-Table_S2-GO_0002449_lymphocyte_mediated_immunity
Genes (23): IL7R SERPING1 JAG1 HLA-DRB5 CD40LG C1QB FZD5 NCR3 IL21 FCGR1A C4BPA C1QA TNF STX11 BCL6 CLU CLC KLRB1 C1QC CEACAM1 FCER1A CR1 SH2D1B

Column: 12920_2020_666_MOESM2_ESM.xlsx-Table_S2-GO_0050776_regulation_of_immune_response
Genes (44): AIM2 TLR5 FCGR1A PIK3R1 TNF CLEC4E SH2D1B BCL6 HLA-DRB5 CD8B PLSCR1 IL7R TREML1 CLU CD40LG SERPING1 PLEKHA1 CR1 C1QC DOCK1 IL21 PARP9 PRKCQ C3AR1 KLRB1 CLC CEACAM1 FCRL5 CUL1 TESPA1 C1QA IRAK3 FZD5 FCER1A PROS1 NFAM1 C1QB MARCO C4BPA LCK CLEC4D JAK2 NCR3 ALOX15

Column: 12920_2020_666_MOESM2_ESM.xlsx-Table_S2-GO_0009611_response_to_wounding
Genes (61): ARG1 SPARC H3C3 SERPING1 SOD2 PLSCR1 BCL6 DYSF H3C2 CR1 LCK H3C10 PDE2A MMRN1 S100A9 PRKG1 VIL1 ACVRL1 TNF C3AR1 PIK3R1 FCGR1A S100A8 PRKCQ CYP19A1 JAK2 ITGA9 CEACAM1 H3C8 S100A12 NRG1 CD177 SLC1A3 THBS1 FCER1A C4BPA ARHGAP24 F5 TFPI CLU ALOX15 H3C7 IL21 IL1R2 PDGFD DGKI TNFAIP6 PROS1 NR1D2 MYL9 NT5E PF4 TREML1 ITGA2B IL1R1 CD40LG DOCK1 H3C1 NAIP PRKAR2B ALOX12

Column: 12920_2020_666_MOESM2_ESM.xlsx-Table_S2-GO_0045087_innate_immune_response
Genes (42): C4BPA CLEC4E SH2D1B STX11 NCR3 TNF TLR5 PLSCR1 C1QA HLA-DRB5 C1QC SERPING1 HMGB3 FCGR1A PADI4 CLEC4D LCK TREML1 VNN1 NAIP GZMM CLEC5A MARCO BMX CR1 H2BC11 MATK MID2 KLRB1 IRAK3 S100A12 CLU S100B PARP9 C1QB IL21 S100A9 S100A8 CUL1 AIM2 JAK2 KLRG1

Column: 12920_2020_666_MOESM2_ESM.xlsx-Table_S2-GO_0042060_wound_healing
Genes (40): SERPING1 NRG1 SPARC CD177 VIL1 ITGA9 ALOX12 DYSF S100A9 JAK2 PDGFD H3C7 F5 PLSCR1 ACVRL1 ARHGAP24 PROS1 H3C10 CEACAM1 S100A8 H3C2 DOCK1 LCK ITGA2B MMRN1 H3C3 MYL9 H3C8 PRKAR2B CD40LG TFPI ALOX15 PRKG1 TREML1 PF4 PRKCQ THBS1 H3C1 DGKI PIK3R1

Column: 12920_2020_666_MOESM2_ESM.xlsx-Table_S2-GO_0002250_adaptive_immune_response
Genes (28): C1QA C4BPA EOMES SH2D1B FCER1A STX11 IL7R HLA-DRB5 C1QB BCL6 JAG1 TNF CLC FZD5 FCGR1A CEACAM1 SERPING1 CR1 NCR3 CD40LG CLU C1QC C3AR1 PRKCQ ALOX15 JAK2 CLEC4D CD8B

Column: 12920_2020_666_MOESM2_ESM.xlsx-Table_S2-GO_0002455_humoral_immune_response_mediated_by_circulating_immunoglobulin
Genes (9): C1QC C4BPA TNF CLU HLA-DRB5 C1QB CR1 SERPING1 C1QA

Column: 12920_2020_666_MOESM2_ESM.xlsx-Table_S2-GO_0002460_adaptive_immune_response_based_on_somatic_recombination_of_immune_receptors_built_from_immunoglobulin_superfamily_domains
Genes (22): CEACAM1 PRKCQ FCER1A STX11 C4BPA FZD5 CLU C3AR1 CD40LG TNF C1QB FCGR1A C1QA BCL6 SERPING1 IL7R CR1 C1QC NCR3 CLC JAG1 HLA-DRB5

Column: 12920_2020_666_MOESM2_ESM.xlsx-Table_S2-GO_0030097_hemopoiesis
Genes (43): H4C9 PF4 RBPJ CA2 H4C2 TESPA1 CLEC4D H4C13 CD40LG JAK2 RPS6 PDE2A TGFBR3 H4C8 CLEC4E SLC8A3 DOCK1 CD2 PLSCR1 NFAM1 MMP9 CEACAM1 IL21 SOD2 LCK BCL6 PIK3R1 JAG1 BATF2 BMX CLEC5A EOMES SPTB VNN1 TNF CD83 H4C1 H4C4 PLCB1 STON2 FZD5 C1QC IL7R

Column: 12920_2020_666_MOESM2_ESM.xlsx-Table_S2-GO_0002697_regulation_of_immune_effector_process
Genes (30): H3C1 SH2D1B LCK C4BPA SERPING1 KLRB1 H3C7 CEACAM1 FZD5 H3C8 TNF SLC1A3 H3C3 H3C10 VPREB3 AIM2 PROS1 FCGR1A CD8B IL7R CLC IL21 BCL6 H3C2 CR1 FCER1A IRAK3 CD40LG C3AR1 NCR3

Column: 12920_2020_666_MOESM2_ESM.xlsx-Table_S2-GO_0002252_immune_effector_process
Genes (46): CD8B IL21 VPREB3 CR1 BCL6 PROS1 NCR3 CD40LG FZD5 C1QB H3C8 MILR1 PLSCR1 CLEC4E SH2D1B C1QA TNF C3AR1 IRAK3 C4BPA H3C10 AIM2 SERPING1 H3C2 EOMES C1QC KLRB1 RPS6 H3C1 H3C3 JAG1 CLEC4D SLC1A3 CLC HLA-DRB5 PIK3R1 H3C7 FCGR1A CEACAM1 STX11 IL7R FCER1A DOCK1 LCK CLU ANXA3

Column: 12920_2020_666_MOESM2_ESM.xlsx-Table_S2-GO_0031347_regulation_of_defense_response
Genes (42): PARP9 AIM2 SH2D1B H3C1 IL1R2 S100A12 CLEC4E TNFAIP6 S100A9 CR1 PLSCR1 C4BPA NCR3 TNF SLC1A3 SERPING1 JAK2 H3C10 NR1D2 H3C3 C3AR1 IRAK3 PROS1 MARCO IL1R1 H3C2 CYP19A1 FCER1A FCGR1A H3C8 TLR5 PDE2A CLEC4D CUL1 CD8B BCL6 IL21 NT5E H3C7 S100A8 KLRB1 LCK

Column: 12920_2020_666_MOESM2_ESM.xlsx-Table_S2-ALL_INTERSECTING_GENES
Genes (130): FZD5 FCER1A CD274 DOCK1 S100A9 DYSF FCRL5 TESPA1 STON2 PLEKHA1 IRAK3 LCK SLC1A3 ALOX15 PRKCQ ACVRL1 MATK KLRB1 IL7R THBS1 H3C10 H4C1 PADI2 S100A8 H4C4 POU2AF1 CA2 CLC PADI4 NAIP ABCB1 FCGR1A PDE2A CCR3 CUL1 CD177 H3C3 TIGIT ALOX12 ITGA2B C3AR1 CLEC5A DGKI PTGFR STX11 H3C8 H4C8 MMP9 MMRN1 PRKG1 MYL9 BMX HLA-DRB5 AIM2 TNFAIP6 TREML1 H3C2 SLC4A1 C1QC H2BC11 CD2 BCL6 CYP19A1 CD83 PF4 PROS1 IL1R1 VPREB3 S100A12 HP MARCO SPTB SH2D1B IL1R2 RBPJ LYPD2 SPEF2 PIK3R1 H3C7 C1QA EOMES PLCB1 SERPING1 GZMM VIL1 SLC8A3 POLQ ITGA9 C1QB MID2 NCR3 PLSCR1 MAOB CD40LG VNN1 BATF2 NR1D2 SPARC TGFBR3 CLU JAG1 JAK2 H4C2 PTGS1 SOD2 TFPI H3C1 NUPR1 F5 H4C9 IL21 CD8B NFAM1 NRG1 ARG1 TLR5 C4BPA H4C13 HMGB3 PARP9 TNF CEACAM1 PRKAR2B S100B MILR1 ANXA3 CR1 CLEC4E TPST1 CLEC4D

Column: 12920_2020_666_MOESM2_ESM.xlsx-Table_S5-Ensembl_ID
Genes (175): LCK PCSK6 BEX3 H2BC6 CMTM5 UGCG TAMALIN FSTL1 THBS1 DUSP2 B4GALT5 CEACAM1 CLEC4E CD274 CTSF SPARC NFAM1 H3C7 LY6G6D HK3 PROS1 APBB1 IRAK3 CLEC4D H3C10 CA4 SLC26A8 H2AC21 H2BC14 CC2D2A TSPAN16 S100A12 HP GPR25 EGF SOX5 SPTB H2AC11 MARCO CLU COLGALT2 SLC6A8 MYL9 H2BC8 PTPN4 GUCY2C KLRC4 CLTCL1 GRB10 IL1R2 H2BC17 TMEM185B H2BC5 S100A8 CR1 ELOVL7 H2BC10 H2AC17 LMNB1 KREMEN1 JAK2 TREML1 H1-0 CRISPLD2 KCNJ15 BMX SH3BGRL2 H2AC7 S100A9 VIL1 ARHGAP6 SYTL4 LTBP1 IL1R1 CA1 H3C1 H4C9 PADI4 SLC2A3 SLC36A1 RGS1 VNN1 ITGA2B NEXMIF TNFAIP6 EPDR1 MPIG6B GOLGA8A TSPAN9 NPRL3 PLSCR1 TSHZ3 MGAM2 MGAM AKAP6 ABLIM3 MSRB3 HORMAD1 CA2 NAIP DSC2 MTF1 SIAE H4C4 CTDSPL KCNE1 LRRC4 TFPI MMRN1 DYSF CRIP1 EFCAB13 SLC37A3 PSTPIP2 TMT1A ALOX12 RXFP2 BCL6 FCGR1A H2BC4 H4C13 ANKRD34B RHOBTB1 ARG1 SLC4A1 MMP8 TPST1 ABCA13 C1QC H4C1 MEGF9 PKHD1L1 PRRG4 MMP9 F5 RBPJ STON2 PF4 GZMM C11orf42 H2AC14 PRKG1 H2BC7 FAM151B CLEC5A H2AC13 PARP9 PFKFB2 WNT10A TIGIT DHRS9 VPREB3 FBN2 MSRB2 TLR5 CTTN H4C8 PRKAR2B PLXDC2 PTGS1 PADI2 H2BC13 H2BC9 SLCO4A1 ANXA3 ANKRD22 DCANP1 TDRD9 KIF1B FOLR3 KLRC1 H2BC3 STX11 CLC EPB41L5

Column: 12920_2020_666_MOESM2_ESM.xlsx-Table_S5-gene_name
Genes (173): H2AC21 NFAM1 PLSCR1 H2BC14 CTSF MPIG6B KLRC4 H3C7 PCSK6 DUSP2 MTF1 ANKRD22 SLC4A1 VNN1 S100A9 MYL9 H3C3 SIAE JAK2 PSTPIP2 H4C4 TAMALIN SLCO4A1 MEGF9 ANKRD34B PRRG4 PLXDC2 CRIP1 H4C13 BMX CLTCL1 H3C10 H2AC13 CLEC4E CD274 KCNE1 PTGS1 MMP9 MMRN1 GZMM IL1R1 ABLIM3 H4C8 GPR25 NAIP H2AC7 PTPN4 DSC2 CTTN MGAM2 TREML1 ARG1 H2BC9 KCNJ15 SPTB UGCG H2AC11 PROS1 TSPAN16 MGAM GOLGA8A CA4 SYTL4 F5 MSRB3 EFCAB13 RHOBTB1 TMT1A H2BC17 EGF RXFP2 C1QC MARCO H2BC13 H3C1 B4GALT5 CLEC4D TFPI VIL1 KIF1B CMTM5 MSRB2 DCANP1 CC2D2A TNFAIP6 H4C9 BEX3 TDRD9 ELOVL7 CTDSPL PRKAR2B C11orf42 SOD2 LTBP1 HP SLC37A3 ANXA3 TMEM185B TSHZ3 CR1 PF4 H3C2 CLC FOLR3 TSPAN9 SH3BGRL2 S100A8 CLEC5A NEXMIF GRB10 DHRS9 HORMAD1 KLRC1 FSTL1 EPDR1 H2AC14 NPRL3 PARP9 IRAK3 PRKG1 RGS1 WNT10A SLC26A8 APBB1 TIGIT H2BC5 AKAP6 LRRC4 FCGR1A H4C1 PADI2 CLU SPARC GUCY2C MMP8 EPB41L5 PADI4 FBN2 STX11 SOX5 RBPJ FAM151B H1-0 SLC36A1 PKHD1L1 ITGA2B LCK CEACAM1 CA1 BCL6 S100A12 TLR5 LMNB1 SLC6A8 IL1R2 SLC2A3 ARHGAP6 COLGALT2 HK3 KREMEN1 TPST1 H2AC17 STON2 THBS1 VPREB3 H2BC3 ABCA13 LY6G6D DYSF PFKFB2 CRISPLD2 ALOX12 CA2
